Paper: PMC11007539
Gene lists read by software from the paper's tables and supplementary files (Rummagene). Names were converted to human gene symbols, whatever the organism studied; row order is not kept.

Column: mmc1.pdf-2-Gene; mmc3.pdf-9-Gene
Genes (6): ARID1B, BRIP1, COL1A1, FLG, SHANK3, TNRC6B

Column: mmc2.xlsx-TableS6-Gene_name
Genes (60): BAZ2B, CACNA1G, CD109, CDK12, CERS6, CHRM3, CHURC1-FNTB, CSF1R, CTDSPL, DISC1, DTNA, EIF4E2, ENY2, EPB41, ERBB4, FAT1, FBXL6, FGF12, FLI1, FNTB, FRMD4A, GALNT10, GIPC2, HSD17B12, KAZN, KCNAB1, LAMA1, MAX, ME3, MECOM, MICOS10, MICOS10-NBL1, MTDH, MTG1, NBAS, NDFIP2, NEK10, PBRM1, PDE11A, PDE4B, PDE7B, PEX5L, PFKFB3, PIK3C2A, PPP3CA, RCHY1, RNF150, SLC25A46, SLC45A4, SMYD3, SP140L, SPATS2L, SRPK2, TMEM106B, TRAF3, USP32, XPR1, ZFPM2, ZNF236, ZSWIM7
